Paper: PMC8956171
Source: Rummagene, which extracts columns of genes from supplementary tables. Genes are given as human symbols even where the study used another organism, and not in the table's order.

Column: pone.0266070.s009.xlsx-A-Scores_for_each_item_of_ARHGs_in_the_PPI_network
Caption: Raw data obtained in this research.(A) Scores for each item of ARHGs in the PPI network. (B) Correlation coefficient between ARHGs in the TCGA cohort. (C) The changes of ATcluster, gene cluster, ATscore and ATscoregroup in the merger cohort. (D) The original result of GSVA on the merger cohort. (E) The expression of immune cells in the merger cohort based on the ssGSEA. (F) Functional annotation for 2996 DEGs (Gene Ontology). (G) Functional annotation for 2996 DEGs (kyoto encyclopedia of genes and genomes). (H) Correlation coefficient between ATscore and immune cells. (I) The ATcluster, ATscore and ATscoregroup in the validation cohort GSE37745.(XLSX)  Click here for additional data file
Genes (167): AMBRA1, ARNT, ATF4, ATF6, ATG10, ATG101, ATG12, ATG13, ATG14, ATG16L1, ATG16L2, ATG2A, ATG2B, ATG3, ATG4A, ATG4B, ATG4C, ATG4D, ATG5, ATG7, ATG9A, BAG1, BAG3, BAK1, BAX, BCL2, BCL2L1, BECN1, BID, BIRC5, BNIP3, BNIP3L, CALCOCO2, CANX, CAPN10, CAPN2, CAPNS1, CASP1, CASP3, CASP4, CASP8, CCL2, CCR2, CDKN1A, CDKN1B, CDKN2A, CFLAR, CHMP2B, CHMP4B, CTSB, CTSD, CX3CL1, CXCR4, DAPK1, DDIT3, DNAJB1, EEF2, EEF2K, EGFR, EIF2AK2, EIF2AK3, EIF2S1, EIF4EBP1, EIF4G1, ERBB2, ERN1, ERO1A, FADD, FAS, FKBP1A, FOS, FOXO1, FOXO3, GAA, GABARAP, GABARAPL1, GABARAPL2, GNAI3, HDAC1, HDAC6, HGS, HIF1A, HSP90AB1, HSPA5, HSPA8, IFNG, IKBKB, IKBKE, ITGA3, ITGA6, ITGB1, ITGB4, LAMP2, MAP1LC3A, MAP1LC3B, MAP1LC3C, MAP2K7, MAPK1, MAPK3, MAPK8, MAPK8IP1, MAPK9, MBTPS2, MLST8, MTOR, MYC, NBR1, NCKAP1, NFKB1, NLRC4, NRG1, NRG2, NRG3, P4HB, PARP1, PEA15, PIK3C3, PIK3R4, PINK1, PPP1R15A, PRKAB1, PRKCD, PRKCQ, PRKN, PTEN, PTK6, RAB11A, RAB1A, RAB33B, RAB5A, RAB7A, RAC1, RACK1, RAF1, RB1, RB1CC1, RELA, RGS19, RHEB, RPS6KB1, RPTOR, RUBCN, SESN2, SH3GLB1, SIRT1, SIRT2, SQSTM1, ST13, STK11, TBK1, TNFSF10, TP53, TP63, TP73, TSC1, TSC2, ULK1, ULK2, USP10, UVRAG, VAMP3, VAMP7, VEGFA, VMP1, WDFY3, WIPI1, WIPI2

Column: pone.0266070.s009.xlsx-B-Correlation_coefficient_between_ARHGs_in_the_TCGA_cohort
Genes (44): AMBRA1, ATG101, ATG12, ATG13, ATG16L1, ATG3, ATG5, BCL2, BCL2L1, BECN1, CASP8, CFLAR, EGFR, EIF4EBP1, FAS, FOS, GABARAP, GABARAPL1, GABARAPL2, HIF1A, MAP1LC3A, MAP1LC3B, MAP1LC3C, MAPK1, MAPK3, MAPK8, MLST8, MTOR, MYC, PIK3C3, PIK3R4, RAB5A, RB1, RB1CC1, RELA, RHEB, RPS6KB1, RPTOR, TP53, TSC1, TSC2, ULK1, UVRAG, WIPI2
